Paper: PMC12783190
Gene lists read by software from the paper's tables and supplementary files (Rummagene). Names were converted to human gene symbols, whatever the organism studied; row order is not kept.

Column: 41598_2025_Article_27776.nxml-Table_3-Threshold_Class
Genes (6): C4A C6 CD80 C2 PLEKHM1 C7
